Source: Rummagene, which extracts columns of genes from supplementary tables. Genes are given as human symbols even where the study used another organism, and not in the table's order.

Genes (7): ALOX5, ACE, MMP8, ITGAV, STAT3, FABP4, CASP1
Column: pharmaceutics-16-00480.nxml-Table_5-Target

Paper: PMC11053956
